Source: Rummagene, which extracts columns of genes from supplementary tables. Genes are given as human symbols even where the study used another organism, and not in the table's order.

Genes (95): CD79A RPL24 ATP1A1 RPS13 HSP90AB1 RPS7 RPS19 RPL27 HLA-B CFL1 HLA-F RPS16 IREB2 ATP5F1A RPS17 B2M RPL26 RPL21 RPL22 RPL35 RPS20 UQCRC2 RPL38 SNRPD3 RPS15 NUCB1 COX6A1 HLA-E RPS14 SEC61B RPS10 RPL12 HLA-DRA RPL9 MIF EEF1A1 PPIA ATP5F1C RPL28 TUBB4B HLA-C TUBB DNAJB11 TAPBP SDF2 RPL11 IL4I1 CRIP1 RPL32 RPL30 SLC25A6 HSPA5 PSME2 STAT1 HLA-A RPS24 HSPA9 TRIM21 YWHAQ KPNB1 RPS25 RPS11 VDAC2 RPS3A RPL35A ATP1B1 GSTP1 RACK1 HSPA8 LGALS9 GRN SLC25A5 ATP5F1B ATP5PO RPL37A TXN CD79B RPS18 RPS3 ATP5ME RAC2 RPL23 PCMT1 ACTB RPS29 LGALS1 RPS4X RPL31 MRPL16 RPS27L RPS5 SDF2L1 RPS12 SLIRP TUBA1B
Column: pr1c00466_si_002.xlsx-DBB_-_whole_cell-Gene
Caption: pr1c00466_si_002.xlsx

Genes (93): RPL28 RPS3 CD79A GOLM2 RPS3A CHCHD3 HLA-C HNRNPU PPIA PHB2 PDIA6 FCER2 COX6A1 HLA-B LGALS1 UQCRH HSPB1 STAT1 EEF1A1 VDAC2 ATP5F1A RPL26 RPS14 ACTA1 RPL23 RPS7 TUFM RPL11 RPS18 SLC25A5 IREB2 SLIRP ATP5ME RPL38 ATP5F1C SDF2L1 HLA-DRA ATP5PO RPS29 RPS15 RPS5 TXN TUBB4B HLA-E RPS25 NPM1 TUBB GSTP1 PRDX1 RPS20 TUBB2B SLC25A3 RPS27L JCHAIN RPL12 B2M RPS19 HSPA5 CFL1 RPL31 RPS10 FCMR RPS27 SNRPD3 HLA-DRB1 HSPA8 NUCB1 FCGR2B HLA-F TUBA1B PHB1 PSME2 RPS13 HLA-A KPNB1 CRIP1 RPS16 RPS4X RPL24 IGLL5 RPS17 RPS12 YWHAQ ACTB RPL21 FCRLA RPL37A RAC2 HSPA9 SLC25A6 HSP90AB1 RPS28 RPS11
Column: pr1c00466_si_002.xlsx-DEM_-_whole_cell-Gene
Caption: pr1c00466_si_002.xlsx

Genes (93): PCMT1 HSP90AB1 TRIM21 PRDX1 PSME2 GSTP1 RPL35A VDAC3 REEP5 RPL11 HNRNPU HSPA8 RPS12 ATP5ME ACTB RPL35 DHX15 RPL21 RPL17 RAC2 HLA-A SDF2 RPS20 RPL28 TUBB4B ATP5PO TXN RPS26 RPS27L RPL23 SLC25A5 RPL31 HLA-C RPL26 RPS25 RPS17 RPS11 HLA-F HSPA5 HLA-B EEF1A1 NUCB1 RPS3 CFL1 SRP14 HLA-DRA HSPD1 RPS5 RPS14 RPL37A RPS2 RPS15A PPIA SLC25A3 RPS10 RPL24 ASB7 ATP5F1C UQCRC2 RPL9 RPL10 RPS28 MIF RPS6 TUBB8 SNRPD3 SDF2L1 RPS7 RPL23A LGALS1 DNAJB11 HSPA9 RPS15 RPL38 HLA-E ATP5F1A RPS24 VDAC2 RPS29 RPL22L1 RPS27A RPS27 B2M RPS19 SLC25A6 RPL32 RPS4X TUBA1B RPS3A RPS18 RPS16 TUBB RPS13
Column: pr1c00466_si_002.xlsx-JY_-_whole_cell-Gene
Caption: pr1c00466_si_002.xlsx

Genes (2234): NPM3 AIMP1 CD47 MYO1C MT-CO2 CHORDC1 OXSR1 ATP5PF HTRA2 CD22 CAND1 SACM1L ANXA6 LAP3 LSM5 DDX39A LARS1 PRPSAP2 PBRM1 TPT1 RALA GADD45GIP1 ALCAM DNAJB5 CDKAL1 POLR2E ANXA4 HSPA1A ISG20 SRPRA FN1 PEF1 RPS19 HNRNPDL UBE2O MRPS14 MRPS35 PSME1 CHCHD4 NSUN4 FADS2 ATP6V1E1 CSTF2 PCK2 GSTA3 SPRYD4 TIMCC SMC3 KPNA4 ALDH1L2 EIF3L ATP5MJ CPS1 PSMA5 ARPC5 PDS5A LRCH3 MICOS13 PTPRA EEF1G H1-10 SLC12A9 CD74 NDUFAF4 DDB2 HLA-C DDX1 PDK2 NIBAN1 MRPS34 CKAP4 PTBP3 ALDOC RPP14 DHX15 PSMD1 MYBBP1A NARS2 ACSL1 PGRMC2 DDX3Y HSDL2 TARS1 HSPB1 PRKCSH SMCHD1 HNRNPH2 XRCC6 ABCB7 CDC37 SFPQ ALDH4A1 SSR1 OCIAD2 STAT6 CYBC1 UCHL1 CUTC DNAJA2 RFC4 RELB CUL4A LETM1 INPPL1 ELOVL1 COPB1 TOMM20 EEF2 RBPJ RAP2B GTPBP10 ICAM1 PSMC5 ILF2 TIMM29 RPL17 PTCD2 IGF2BP3 PSPC1 NDUFV1 TFCP2 STAU1 SEC24C ACAT2 EIF2AK2 RPL7A CD48 TRRAP HSP90AB1 RTTN PNP NUP62 FPGS NUDC GUK1 AP1B1 PIK3C3 UGDH IDE MRPL37 HNRNPF PRMT1 NUP85 PITRM1 GPI UQCR10 SF3B6 H2AZ2 CD80 FAS COLGALT1 ANO10 SEC61B UBA1 NDUFS3 TOP1 TARS2 MRPS18A FASN NAPG FASTKD1 SMARCC2 SSR4 POGZ STK4 DECR1 PPP1CA DECR2 MTRFR NCAPG SMS PSMB4 IRAG2 OCIAD1 CSNK2A1 CLPX ATG3 ABCB8 HSPE1 PTRH2 PPIF RCN1 CLTC NIF3L1 PCMT1 SUPT16H NFKB1 PRPF31 ACTL6A EEF1A1 TRIM22 KAT7 MYL3 NDUFA1 RPL28 PCBP2 RPA2 MRPS23 RMDN1 MTCH2 TAF2 VDAC3 ALKBH7 SMG1 RAB18 CTSO RPL4 ACAP2 RTRAF MDC1 NCAPD2 BCAS2 CLIC2 TAMM41 MBNL1 UGP2 NUCLEOLIN CWC27 TYMS TRMT10C ARPC5L MYPN SUPV3L1 TOP3A MTX3 MRS2 RAB27A UMPS ANP32A ITGB7 EIF4B CTSC NOP2 COMT HOMER1 MTHFD1 PMVK VTA1 GK PAG1 MRPL44 AIMP2 KIAA1191 MRPL57 TIMM9 LETMD1 RPUSD3 NXF1 GOT1 ABI2 ARCN1 CYB5R1 DNAJC2 AP1G1 TFRC USP34 CAPZA2 FLI1 PRDX4 MAVS IRF4 RPL3 DDX47 FASTKD4 HERC2 C2CD5 CD70 CBX5 DIP2B B2M MRPS11 HEATR5B COQ7 INPP5D YWHAG PDHA1 HCFC1 DHTKD1 TMEM263 AK3 EIF6 COX6C SLIRP DNAJC17 NUP210 DNTTIP1 SEC11C COX6B1 PLOD1 MRPL32 RTCA FBL MTREX PTK2B VPS18 GCDH DNM1L NSF DBNL ATPAF1 ELF1 RPS6 RBM14 PTPN6 RPL15 NSDHL RAB29 RACK1 MRPS31 GSPT1 LEMD2 POLR1E LRRC8D EPHB1 SCO1 UBTF SAMM50 OAS2 GTPBP4 WIPF1 BIRC5 COX11 SEC63 RINT1 ABRACL SCAMP2 SEC11A NUDT21 TASOR CISD1 CCT6A HLA-DPA1 NDUFS6 SARS2 WDR33 TRIAP1 RNMT MRPS10 EFTUD2 CTNND1 CLIC4 RPL7 DDB1 PABPN1 EMD LRRC59 DHODH PPIL4 TREX1 NUP43 ACTN1 JPT1 MTA1 SLC25A15 LYPLA1 ISG15 LRPPRC SMU1 PYGB MANF YBEY RBBP4 ZNF207 MRPS30 RIDA XPO5 CSNK2B MYO1G SUCLG2 GNL3 SCAMP3 TOMM6 FASTKD5 TAP2 U2AF2 VRK1 IMMT STAT3 TCERG1 MRPS28 PRRC1 SP1 GLMN TMEM177 RPS13 ATP5F1A ACTN4 IGF2BP1 PARL RNF20 COMMD3 LGALS9 HLA-B TUBG1 DDX6 GNG5 COA1 IDH3G DYNC1H1 IFI35 DIABLO BSG CBX3 FAM162A STT3A RPL23A OGDH WAPL ERH MSH2 EPRS1 PRDX5 ODF2 AGPAT5 ALDH1L1 CNN1 RBM26 MUC16 COPA SLC16A1 MLH1 PPME1 SEL1L NOP10 TRNT1 NUP205 LDHB TOP2A IL21 UTP4 RFC1 ARF3 RHOT1 TRIP12 PHF14 STXBP3 SAR1A SCD DEK MRPL11 HNRNPUL1 EXOG MFN2 SPATA20 NECAP2 ETHE1 WASF2 ATP1B3 ARPC3 NUMA1 POFUT1 MCM3 NDC1 HADHA MAP7D1 VPS13C AARS1 GLRX5 UBXN7 RPS16 NDUFB7 KPNB1 PYCR1 RAB21 GTPBP1 CYFIP1 TIMM44 PEX14 ACAA2 TAP1 EIF5A EIF4H ISCA2 TUBA1C U2AF1 RPS26 SKP1 RSPRY1 POM121 ALKBH1 ZNF217 RUVBL1 DBT USP14 SHMT2 OSTF1 SF3B2 LAMTOR3 HCK HLTF CAMK2G TRAF1 SRSF2 EEA1 COPE SRP68 XRN2 RPS29 ERP29 SUN1 SEC23A POLR3A CIP2A GPD2 SSBP1 PRPF8 MYO1E MAT2A ATAD3A UBE2N SPCS1 PSMD12 DEGS1 CYRIB INTS12 RBM8A NUP188 TMED7 ATP5MK LMAN1 SLC25A4 CYCS NDUFB6 UBE2C ARF6 MRPL28 ATP6V1A PTBP1 MARCKSL1 ACAT1 CYB5B GDAP1 PARK7 ODR4 RRP12 RPS15 SDHA CDV3 PTCD1 ESYT1 RAN CGGBP1 BAIAP2L1 RGS1 SERF2 TIMM23 GAPDH SLC2A1 DTYMK PRDX6 JAK3 DNAJC8 PTGES3 RCC2 TERF2 NDUFA5 RPL22L1 TFAM THRAP3 ALYREF BST2 PPP2R5D PSMG1 TMEM70 CDK5RAP3 MCCC1 RHOA RPL10 NCLN EIF2B2 IK POLG2 SNRPD1 TRA2B ELAVL1 PKM DNAJC9 RPL30 RPL12 ARFGAP2 ACSL4 PLCG2 RSL1D1 PPP2R5C RPS17 PGRMC1 NUP88 BZW1 TMEM126A API5 MRPL4 COXFA4 ATXN10 DOCK10 GOLGA2 PET117 VWA8 DDT RAB3GAP2 AP3D1 SRP9 MAPK1IP1L APEX1 HYOU1 CHMP1A RUNX3 MACF1 FARSA DLG1 DPYSL2 ITGAL HMGB2 TPX2 IQGAP1 TIMM10B RAB10 CYB5R3 HMGA1 ARHGDIA HSPA8 EIF3K RAE1 APRT ANP32B CHMP7 AFG3L2 KHSRP ACADM COX15 AP2M1 ETF1 NPLOC4 CCNB1 FNBP1 NDUFB4 MMAA HBS1L NFS1 VPS35 PRPF40A PFDN6 KYAT3 ALDH6A1 CMAS LGALS1 YME1L1 ARF4 HPRT1 THOC2 BAZ1B MTFR1 OPA1 UQCC6 CORO1A CMC2 CYP51A1 ATP5F1D PSMB3 MTDH TSFM ECH1 HIGD2A SEC23B TAGLN2 WDR36 SRSF11 LDHA TRMU MAP2K4 WDR43 POR COX17 CAST CRYZ LRRFIP2 SKIC8 ANXA7 DIS3 SLC4A7 EDEM1 EIF4G2 PNPT1 THY1 LRWD1 RRP7A NIPSNAP2 BCAP31 NONO DYNC1LI1 SLC25A24 CAPN1 HSPA4 KIF21A PPIA CHDH NDUFAB1 SRRM1 MCM4 AGK TOMM5 CD81 ABCD3 SEC22A RPL19 NDUFB2 SLC25A32 DENND4A POLR1C PLEK NUP50 RPL24 BCL2 FERMT3 FKBP11 EWSR1 ATP13A3 USP9X FSCN1 ABCC1 EIF5 NIPSNAP1 CHD1L CNPY3 KHDRBS1 ARHGDIB NUBP2 SP110 TPR CPNE3 REPS2 ASS1 LYRM4 TP53BP1 GOSR2 ST13 DHX30 EXOSC2 NDUFA10 GNPAT EIF4A3 OXA1L SPTBN1 CDC42SE2 SLC25A23 APOL2 PSMD3 MRM3 LAMTOR5 RBX1 MAPK13 MRE11 NCALD GPT2 RPL18A TMEM223 MDH1 TMOD3 TRIM25 TIMM8B GUF1 NOP56 RFX1 PGM5 YBX1 NT5C3A SFXN1 CCT7 SDCBP TMPO DCTN5 KPNA1 COPG1 YARS2 AGFG1 PICALM GLS PARP2 MRPL23 ABHD10 PGAM1 HLA-A TIMM21 AP2A1 SIRT3 DAP3 ARPC1B CNN3 LYN PDCD10 LIAS PDLIM1 LAMTOR2 EFHD2 MRPL52 PLGRKT NADK2 COQ3 IDI1 RPL22 RAB8A RPL14 TNPO1 NDUFA2 EIF3M SS18 NUP58 CUL3 ALDOA FAU MRPS21 LYZ HSPA6 RAB1A SRFBP1 RFC5 XRCC5 MTHFD1L IBA57 CSRP1 ETV6 SNRNP70 SEH1L IARS1 SPTLC1 MPG APOO MARS2 TXN2 MRPL17 GTF3C1 NDUFAF5 GSDME PGAM5 INTS13 NUDT19 PMPCB NEDD4L NDUFB5 PABPC4 CNP MTERF4 DDX46 POLG DBI DST RAVER1 HNRNPA1 SLC25A12 KIF22 ZC3HAV1 NAMPT ATAD3B MIPEP COX7A2L SF3A1 ARF5 FAHD2A MYH9 EVL DHRS2 CLYBL NUP107 EPS15 PALM2AKAP2 POLR2B ACTR2 RPL35A TFB1M RPS24 CNN2 DARS1 SNU13 SNRPA1 THYN1 SLFN5 PSIP1 PTRH1 DDX21 GABPA KIFC1 FMNL1 SNRPD2 GAS7 MIMS1 NEDD1 ALDH5A1 SF3B1 PSMD2 DPF2 NDUFA12 COX8A CALCOCO2 MIEF1 KIF2C SFN XPR1 VPS13A LY75 MRPL2 RAB3D NIPBL NDUFV3 SRRM2 NME2 UQCC2 RPS20 GTPBP8 RPL23 NUP214 BASP1 RCC1 BOLA2 RASSF2 MCU RDH13 MYH10 PLPBP NELFA CRKL GMFB ATP2A2 MT-ND5 MRPL45 YWHAZ BAZ1A ATP5PB RPL9 STX5 EMC1 ARPC4 DDX51 MRPL9 PDCD5 NCF4 SRP19 IPO5 OMA1 SAMD9 RPN1 L2HGDH COG4 SYNJ2BP LNPEP IST1 CD274 ALG2 MOB1B PA2G4 NSMCE4A MRPL48 LYRM7 MCM5 CHMP6 RPS8 ACSL3 VCP HNRNPU UQCRC2 DDX24 PCCB SET ERBIN CHCHD2 NLN NDUFS7 SLC25A13 MRPL41 ATXN2L HARS2 RASAL3 EPB41L2 JUP HTATIP2 RPLP2 EIF2S1 XPNPEP3 DNAJC19 PIN4 MDH2 PYURF STEEP1 NCSTN TIMMDC1 MIA3 EIF3A FKBP1A ACAA1 RAB5B TIMM17A AKR7A2 NDUFS1 RBBP7 PPT1 MYL12A DLD MTNAP1 NUTF2 HNRNPH1 GSR HMGN5 RRS1 VCL DCXR HMGN2 CD59 STX4 MRPL33 GOT2 EPB41 AGPS PRKDC TMEM201 GCSH MRPL27 ELMO2 EIF3C PDXDC1 FHOD1 SNRNP200 FIS1 NDUFS5 TDRKH ENDOG UFM1 SDF2 TAF6 DGLUCY SRSF1 PPP2R1A COX7C RPS2 PCCA MUL1 IARS2 UBR4 BRK1 CLPP FUS HK2 SLC25A40 SIN3A RAC2 TMEM242 TTLL12 ATP5MG IMP3 H1-2 SYNE3 ABCE1 LGMN HK1 PSMD10 TUBA4A RBMX DARS2 GDI2 OCLN ACOT1 DHRS4 PHYHIP SLC25A6 PLIN3 PSME3 NEK9 MS4A1 HSD17B4 MICAL1 RAB22A CCDC50 USO1 TCOF1 AAAS AKR1A1 CSTB NAXD AHCTF1 TUBA3E SDHB OARD1 RAB7A ALAS1 DNAJC5 POLR1G CD86 RPS23 GRHPR CGAS MRPS9 TM9SF4 ALDH9A1 NDUFAF2 PPIP5K2 NOC3L KTN1 RPS10 EPS15L1 SLC43A3 NME1 NME3 ATP2B1 RAP1B DNAJA3 FABP5 MT-ATP8 RFX5 MRTO4 ARL2 AHCY ATP11B TMSB4X SLC25A1 VDAC1 POLD3 TRABD FH EXD2 DOCK2 NUDT5 VARS1 MFN1 NUSAP1 HVCN1 CARS1 DDX52 RUVBL2 HELLS CAMK2D GMFG KIF5B PDIA3 MRPL54 VDAC2 MTHFD2 TPM4 MIX23 PIGK OGDHL PDK1 ME2 MTCH1 DNMT1 RPS4X MAGT1 PDHB ANXA2 STRAP RPS21 MRPS2 ALDH2 LMNB1 YWHAH BUB3 MRPS16 MBD2 GNB1 CD44 MRPL38 MSN RPL29 PSAT1 HDHD5 MRPL13 SRSF5 IMPDH2 ACOX1 SERBP1 BAK1 NOLC1 HSD17B10 TRIM28 PAICS HSPD1 RPL32 NACA ISOC2 NDUFAF3 TMEM126B RAB5C ACO2 ACYP1 BCS1L ILF3 TWF2 MAPRE1 TSN RPS28 CKAP2 BCKDHB TOR1AIP1 ANKZF1 FUNDC2 QDPR GATAD2B ZDHHC5 HSP90B1 AK2 DMAC2 FLOT2 MAD2L1BP CROCC EIF4G1 COPZ1 WDR1 ADAT2 SLC7A2 HP1BP3 CD40 CIRBP ERLIN1 PSMC6 C1QBP GCAT HIBCH LIMS1 MOSPD2 RDH11 FUBP1 UQCRH CARS2 DBN1 CHMP5 MRRF PLXNB2 ALDH1B1 NDUFAF7 KIF2A PSME2 EIF2S2 FAHD1 MZB1 ATP6V1H VAMP8 FDFT1 IFI16 MRPS25 DDX5 TRMT112 FDX2 MLEC LARS2 ECSIT BTF3 DENND4C SLC39A7 RPL27 WDR75 PDS5B RAB6A CORO7 ERAP1 SKA1 YY1 MTPAP CTSS ARMC10 VKORC1L1 ACADVL WARS1 HNRNPK HLA-DRB1 MRPL47 SLC30A1 RPRD1A UQCC1 MRPL51 GTF2F1 PACSIN2 TIMM8A GCC2 SARNP PSMA4 NDUFA3 VAMP7 AHSA1 RAB14 H2AC21 GNA13 POLRMT PFDN2 AP3B1 CS ATL2 TBC1D5 NRAS RAB11B UQCRC1 MSH6 ETFA HNRNPA3 SMC2 HSP90AA1 POLR2A ATP5MF SLC1A5 NAA50 PISD GSTP1 RRAS2 MYO1D HNRNPM ATP2A3 SPN HSPA9 MACROH2A1 KCNAB2 DNAJB1 SRPRB STIP1 TMEM11 MTFP1 SNX2 FRG1 SUN2 ATP5IF1 SLC39A14 GTPBP3 SMARCA5 PSMC3 KIF14 PSMA7 SH3KBP1 ATP5PO PSMD13 NDRG3 MYH14 MRPS7 RTCB KIF4A CAPRIN1 FCER2 MYO18A ICAM3 RPSA NDUFB10 BOLA3 GK2 BDH1 RPL6 RPL21 MPC2 LASP1 TNFRSF8 COX18 NUDCD1 SRP14 ATL3 EPS8 CCT8 TKT PABPC1 AP2S1 PPP1CC NDUFB9 MRPL46 ANXA11 PPIB EIF2D IDH2 STXBP2 HMGCL CISD2 ARHGAP17 VIM ATP5ME SMC6 BRD4 RFTN1 LRRC1 NUP93 SRC DCTN4 HNRNPH3 MRPS33 MRPL40 BCKDK UCP2 TMEM214 LAT2 MCM6 KIF23 PDHX FDXR SUB1 PPIG GNB2 SMC1A ASMTL MCTS1 CDK2 DDX23 CORO1C SNRPG SFXN4 CDK5RAP1 VAPB SAMHD1 AARS2 SMARCC1 NCKAP1L BCAT1 CACYBP PELO TTN TOMM40 CDK1 RPL37A EIF3F HDGFL3 PSAP NFKB2 MRPL24 NDUFA11 ADH5 CLPB NNT MRPL12 CHCHD10 RAB5A FDX1 YWHAB MAX NUP160 CHCHD6 TECR LACTB H1-4 TMEM109 PCNA TAPBP INTS1 PRKCD CNDP2 XPNPEP1 FRYL PRORP COX20 ATP5F1B TTF2 STOML2 ROMO1 SFXN2 XPC LGALS3 NDUFS2 MICOS10 NAA25 ABCB10 BANF1 SLC12A2 DMAC2L STK10 THEM4 CFL1 MRPS12 DNM2 CHD4 DTX3L RPN2 CPSF7 SF3B3 UQCRB RPL13 PSMD14 ECHS1 EML4 EHD4 RPLP0 KARS1 RAC1 RPA1 NOMO2 BIRC6 FNDC3A ATAD1 UBE2L3 PIK3R4 IKBIP NCEH1 MARCKS TNFAIP3 PET100 RPL34 UPF3B STT3B ATP13A1 VASP NAXE PEX3 EEF1B2 FCAMR WDR82 PIP4K2A NDUFB8 SNAP23 TIMM22 HNRNPC PLEC TOMM22 FEN1 RBM17 ACTR3 TLN1 CPSF4 PLA2G4A PPA1 TBL2 GSDMD MRPL21 PPP2CA PAPOLA DNAAF5 COMMD1 XAB2 MAP4 SRP54 SLC25A10 ARHGAP15 GTF2I FLNA RPL5 BAG2 PRDX1 HMGB1 CKAP5 DRG1 EIF4A1 QRSL1 U2SURP BUD31 MT-CO3 ALG1 SSB CAP1 SRSF7 MKI67 ERO1A RBM27 SPART MRPL1 RAD50 LIMD2 LCP1 ANAPC4 GFM1 PDE12 PRC1 MRPL3 DHX9 MRPL43 ITGB2 H2AC18 PRPF19 MRPS22 RPL11 SPATS2L ZMPSTE24 PTCD3 WDR5 ACOX3 NDUFB11 MT-ATP6 POLDIP2 RPS9 GNAI3 GLYR1 ARID3A PHGDH PPA2 LEMD3 MPV17 MRPS27 SUCLG1 ISOC1 HSDL1 CKMT1A ACAD9 GLE1 USE1 PRPF38B HSPA5 SPTAN1 SEPHS1 RARS1 NUP54 MCM7 ACTA1 CD58 SUGT1 DDX19A RAP1A SSRP1 CDK9 MNDA HUWE1 DDX17 UPF1 CYP20A1 HNRNPA2B1 WARS2 METAP2 ARID1A HACD3 OXCT1 RPL10A CAPZB EZR TPI1 G3BP1 MRPL58 DYNC1I2 PSMC4 CSK DNM3 FOXRED1 SMARCE1 MED15 BAX SDHC MRPL20 ZW10 S100A11 DNAJC13 ARGLU1 PAK2 RRM1 TK1 PDCD6 SPCS3 UQCC3 ATIC SNRPD3 UQCRFS1 TSPAN14 RMND1 HMGB3 MATR3 DYNLL1 APOOL ALG5 MFF SGPL1 TUBB4B STK26 APMAP SCCPDH NUDT1 MX1 DDOST PTGES2 CSE1L NDUFA7 ARID1B SRP72 ANXA1 PDLIM5 CHCHD3 RAB33A MIF TMX1 NUP98 MRPL18 EXOSC10 LAPTM5 CHMP4B NUP155 FAF2 ADNP SNRPC STAT1 ACIN1 DNAJC11 PSMD11 ADAR NDUFS4 CCDC51 RANBP2 COX4I1 CBR4 DOCK8 ALOX5AP CPOX SMAP1 RPL38 SNRPA TNFSF14 NDUFAF6 COQ8B TMLHE XPO1 MRPS17 MCUR1 ATP6AP2 RAB1B EIF3H PDF AHNAK CLIC1 COA3 ACTB RACGAP1 SOD2 MBD1 BPTF BCKDHA VARS2 H1-5 HCLS1 RAB35 CARD19 PDXK KPNA2 CHD2 TIMM50 SCP2 RTN4 UHRF1 DKC1 GRPEL1 SMARCD2 COX19 SMARCB1 PTPMT1 PUS1 MMUT LMNA FKBP3 NDUFS8 BCL2L1 NUP133 VKORC1 LAMP1 NOP58 RABGAP1L HNRNPA0 CYFIP2 RPS14 MRPL14 AP2B1 CIB1 ABHD11 RPS3 ANXA5 FIP1L1 SRCAP PRKCB ACTR1A NTHL1 NDUFC2 GHITM PDIA4 ILK MYL6 ZBTB35 FDPS PRXL2A RFC2 SLC4A2 ERLIN2 VPS4B SLC25A3 LUC7L3 MAP1S FECH STX12 ATAD2 COMTD1 ENO1 IKBKG NDUFA8 MRPL16 STMN2 ANP32E IL4I1 ACTG1 H2BC26 RALY PLS3 SPC25 TCEA1 RPS25 EIF2A SLC35A4 GATM SLC3A2 NCF1 SLC25A5 MRPL50 CDC5L TSLIG3B EEF1D ACSF2 RAD21 CPT2 BNIP1 IKZF3 LYPLA2 ETFDH RPS11 MTRF1 TACO1 PFKP LSM1 ARHGEF2 IVD NDUFA9 NOA1 WDR3 COPS4 D2HGDH PHB2 ENTPD1 CCT4 EDC4 ALDH18A1 UBE2I MICU2 METTL15 RPL35 COQ6 EIF2S3 CDC42 MTX2 ISCU NSMCE1 EP400 CHERP RHOT2 UBA5 PDIA6 DLAT PBX2 NFU1 FXN SH3BP1 MRPL22 PFKL ATM PCBP1 SLC25A22 TIMM13 ERP44 PUF60 RPA3 EIF5B SLC30A9 PYCR2 SMAP2 CYB5A RPS12 ANKRD17 H4C1 CD2AP STAT5B MRPS5 EIF2B5 PBK RDX UGGT1 EIF3D PNO1 NOB1 BACC1 DGUOK SMARCA4 PSMA6 LONP1 SLC25A11 WAS HLA-DRA TPD52 CUTA OXSM CTR9 POLDIP3 CNTNAP1 SQLE MTERF3 TUFM GLTP SMPD4 ECI1 NAP1L1 PFDN4 ARL6IP5 ANO6 LUC7L2 RPS15A RAB2A CCDC124 TFB2M DEFA3 FANCI BCL2L13 HNRNPAB SSR3 PHIP STARD9 SLC1A4 PDK3 NLRX1 ACOT13 ALDH7A1 SEC62 CCT2 DHRS7 YWHAQ PDPR RANGAP1 SORD EDC3 FLOT1 TRAF3IP3 RAB8B ABCF1 UBAP2L ZNF148 ENY2 HSD17B8 COQ9 TUBB8 P4HB TBL3 FASTKD2 RPL8 SLC25A46 ABCB6 EMC2 CENPV PDCD11 WRN ACOT9 PARP1 MRPL10 MTO1 ARPC2 TES RPS18 PRDX3 TJP2 MTIF2 MRPS6 ELMO1 ARMC1 DIAPH1 MICU1 LMAN2 UQCRQ ELAC2 PSMB1 YARS1 MRPL53 HMGN1 ELOC TUBB KGD4 RANBP1 RPL31 CPSF6 KLC1 HNRNPL SEC22B NDUFB1 HADHB MRPS26 IDH3A CTPS1 GCN1 ABCC4 OXNAD1 RPLP1 SDF2L1 GLO1 COX5B MMAB GART ELOVL5 PIGBOS1 SOD1 CCDC90B TXN ORC3 THNSL1 MRPL39 ATP1A1 MRPL19 MRPS18B TMED10 CD9 TXLNA PHB1 STIM2 SERPINH1 NDUFAF1 TWNK SEC61A1 RTF2 POLR2C EHD1 HLA-G ACLY OS9 TMED4 RNH1 RGS10 PDCD4 ACADSB ECPAS PDCD6IP PMPCA BLVRB GSTK1 SREK1 HSPH1 PLEKHS1 ATP5F1C TMEM258 GFPT1 BAZ2A TMEM209 CNPY2 CALR ATF2 RMDN3 HNRNPD SEC61G LPXN RPS27A MRPL42 TOMM7 MCAT RPS5 ECHDC1 NDUFA13 CCDC47 POLR1A SRSF3 SMIM12 FARSB MRM2 NUP153 GLG1 TOMM34 ATP8B2 SURF1 STIM1 PEBP1 NDUFV2 RBBP5 HSD17B12 NDUFA6 CPT1A NIT2 HCCS EDF1 DPM1 PRDX2 SCFD1 ACSS1 SF3A3 MRPL15 PMM2 TRPV2 CANX SFXN3 ARL8B TCP1 MTFR1L AK4 SMARCA2 GANAB PAM16 PSMC1 HM13 HNRNPR SLC25A19 SF3B4 CLPTM1 EHMT2 COPB2 ETFB GIGYF2 PFN1 ERMP1 RPL13A PSMC2 SCO2 STX6 OLA1 ARHGAP18 SRI PGK1 MTX1 YWHAE PTAR1 SYNCRIP MGST1 PFKM DOCK7 MCM3AP DHRS1 RBM39 ARL6IP4 TXNDC5 NDUFB3 FKBP8 GTF3C2 TRAP1 NAPA CMC1 DDX39B TOMM70 MECR SND1 CCT5 NUDCD2 UFL1 SPG7 CSDE1 DLST HMOX2 LAMP2 SPCS2 BCAT2 GNG2 CAT LBR LIG3 RHOG ACAP1 MRPL49 CHCHD1 SMC4 RBM25 GRSF1 CRNKL1 COQ8A ZNF598 TRMT5 DNAJB11 TM9SF2 MCCC2 FERMT2 MRPS15 ACAD8 LAMTOR1 RPL27A PTPN1 ATP5F1E CYC1 HADH EMC8 CCT3 DDX19B MTA2 TAGLN3 TMED9 FKBP2 AIFM1 VAPA BLK LSS CIT NSD3 IPO4 MED1 ARHGAP1 UBE2M HDGF COX5A RECQL ERAL1 NAA15 TIMM10 GLUD1 PPP5C RPS7 SEC13 RPS3A PSMA2 CAD CNOT1 RCC1L CAPZA1 HIBADH ATP6V0D1 PAFAH1B1 DDX18 COX7A2 LMNB2 SOAT1 IDH3B NPM1 GNAI2 NSD2 RABL3 ACSF3 MCAM EARS2 RIF1 TOP2B IPO9 SKIC3 COQ5 ATP5PD ADAM10 LSP1 DCTN1 SQOR KRAS NUP35 PPP1R16B H3C1 EPN1 HINT2 NCBP1 RAB9A PPID DUT TPD52L2 MPST RPL18 TFDP1 SNRPB DNAJC7 UBXN6 VAMP2 GMPS SUCLA2 NUBPL RASSF5 PSMB8 MGME1 AIP GNAS
Column: pr1c00466_si_002.xlsx-JY_-_plasma_membrane-Gene
Caption: pr1c00466_si_002.xlsx

Paper: PMC8419865
